Paper: PMC7386174
Source: Rummagene, which extracts columns of genes from supplementary tables. Genes are given as human symbols even where the study used another organism, and not in the table's order.

Column: 12874_2020_Article_1075.nxml--Design
Caption: (as we measure it) exceeds the percentage contribution (as defined in [8]). Particularly, study 1**7**  Study weights for the thrombolytic data (random effects model)ACHACABDADAHBFBGBHCGCH
Genes (6): ASAH1, C4B, CFB, CTSG, FGFR3, LIPH
